Gene lists read by software from the paper's tables and supplementary files (Rummagene). Names were converted to human gene symbols, whatever the organism studied; row order is not kept.

Genes (7): SEC61B, PRKCSH, ALG8, ALG9, DNAJB11, LRP5, GANAB
Column: 13023_2024_Article_3187.nxml-Table_1-Gene

Paper: PMC11055360
